Paper: PMC8292453
Gene lists read by software from the paper's tables and supplementary files (Rummagene). Names were converted to human gene symbols, whatever the organism studied; row order is not kept.

Column: v1.xml-Table_1-Member
Genes (7): ATF4 EIF2AK3 EIF2AK1 PPP1R15A EIF2AK2 EIF2AK4 DDIT3
